Gene lists read by software from the paper's tables and supplementary files (Rummagene). Names were converted to human gene symbols, whatever the organism studied; row order is not kept.

Genes (6): SPINT2 COL1A2 AHNAK COL6A2 COL8A1 CRIM1
Column: 12859_2022_Article_4694.nxml--MG-132
Caption: As shown in Table **6**  The top 10 predicted circRNAs related to two new drugscircRNACRIM1THBS1*SPINT2AHNAKKRT19*EFEMP1*COL1A2ANXA2*COL8A1COL6A2

Paper: PMC9066932
